Paper: PMC8056753
Source: Rummagene, which extracts columns of genes from supplementary tables. Genes are given as human symbols even where the study used another organism, and not in the table's order.

Column: JEM_20182163_TableS7.docx-0-Upstream_regulator
Caption: those observed in melanoma patients (Fig. 3 C, Fig. S2 F, Table S6, and **Table S7**)  shows the IPA on upstream regulators for the myeloid genes expressed in human melanoma tumors  Click here for additional data file
Genes (5): NFKB1, NR3C1, RELA, STAT1, STAT3

Column: JEM_20182163_TableS9.xlsx-JEM_20182163_DataS4-symbol
Caption: false discovery rate of <5% were selected as KIT signature genes (n = 221; **Table S9**)  shows KIT signature genes identified from scRNA-seq of hCD33+ cells from hNSG-SGM3 mice  Click here for additional data file
Genes (214): ACTB, AIF1, AKAP12, ALDOA, ALOX5AP, ANXA1, ANXA2, ANXA5, AP2S1, APLP2, AQP3, ARL4A, ASAH1, BACE2, BID, BTK, C1QA, C1orf162, CAPG, CCL23, CCL3, CCL4, CD36, CD4, CD44, CD63, CD68, CD69, CD74, CD82, CD9, CFD, CFL1, CFP, CLEC10A, CLEC12A, CLEC4A, CLEC7A, CLU, CMA1, CNIH1, CORO1A, COTL1, CPA3, CPVL, CRIP1, CSF2RA, CSF2RB, CST3, CSTA, CTNNBL1, CTSB, CTSC, CTSD, CTSG, CTSH, CTSS, CTSZ, CXCL8, CXCR4, CYBA, CYBB, DBI, DDIT4, DOK2, DPYSL2, EFHD2, ENO1, FAM110A, FCER1A, FCGRT, FCN1, FGL2, FGR, FKBP1A, FLNA, FTH1, G0S2, GAPDH, GATA2, GCSAML, GGT5, GLIPR1, GLIPR2, GLUL, GPCPD1, GPR65, GRAP2, GRN, GSTP1, H3-3B, HCK, HDC, HES1, HLA-DMA, HLA-DMB, HLA-DPA1, HLA-DPB1, HLA-DQA1, HLA-DQA2, HLA-DQB1, HLA-DRA, HLA-DRB1, HLA-DRB5, HPGD, HPGDS, ID2, IFI30, IFITM2, IGFL2, IGSF6, IL13, IL1B, IL33R, ITGB2, JAML, JUN, KIT, KLF4, KLRG1, KRT1, LAPTM4A, LAPTM5, LAT, LAT2, LDHB, LIF, LIMD2, LRRFIP1, LSP1, LST1, LTB, LTC4S, LY6E, LY86, LYZ, MACROH2A1, MARCKS, MARCKSL1, MNDA, MPEG1, MRC1, MS4A2, MS4A3, MS4A6A, MT-CO3, MT-CYB, MT-ND1, MT-ND2, MT-ND3, MT-ND4, MT-ND5, MT2A, NAAA, NCF2, NINJ1, NPC2, OST4, PEPD, PGK1, PLIN2, PNRC1, PPP1R15A, PPT1, PRDX1, PRDX6, PTMA, PTPRC, PTPRE, RAB31, RAC1, RGS1, RGS13, RHEX, RHOA, RHOH, RPL3, RPL34, RPS4X, S100A10, S100A8, S100A9, SAMHD1, SAMSN1, SELENOK, SERPINA1, SERPINB1, SLC18A2, SLC44A1, SLC45A3, SOCS1, SOCS2, SOD2, SPI1, SRGN, SSR4, ST3GAL4, TCN1, TESPA1, TKT, TMSB10, TNFSF10, TNFSF13B, TPSAB1, TPSB2, TSC22D1, TSPO, TUBA1B, TYMP, TYROBP, UBC, UCP2, VWA5A, YWHAH

Column: JEM_20182163_TableS5.xlsx-JEM_20182163_DataS2-gene_name
Caption: HPC transplant confirmed the phenotypic divergence between the two strains (Fig. 1 G and **Table S5**)  shows DEGs of bulk RNA-seq on hCD33+ cells enriched from the spleen and liver of hNSG and hNSG-SGM3 mice  Click here for additional data file
Genes (929): AADAT, ABCA3, ABCB1, ABCB4, ABHD17C, ABTB3, ACOT4, ACSBG1, ACVR2B, ACVRL1, ACY3, ADA, ADAMTS14, ADAMTSL4, ADCY4, ADD2, ADGRA2, ADGRA3, ADGRB2, ADGRD1, ADGRE1, ADGRE3, ADGRG3, ADGRL3, ADM5, ADORA3, AEBP1, AFAP1L1, AFF3, AGBL3, AHDC1, AHRR, AHSP, AJUBA, AKAP19, AKR1C1, ALAS2, ALDH1A2, ALDH7A1, ALOX12B, ALOX15, ALS2CL, AMH, AMOTL1, ANGPT1, ANK1, ANKRD13B, ANKRD22, ANKRD55, ANTXRL, ANXA8, ANXA8L1, ANXA9, AOC1, APCDD1, APOA2, APOLD1, AQP1, ARAP3, ARG1, ARHGAP12, ARHGAP32, ARHGAP42, ARHGEF10, ARHGEF17, ARL9, ARPIN, ARPP21, ARVCF, ASAP2, ASB13, ASB9, ATP2A1, AXIN2, AXL, AZIN2, B3GNT7, B3GNT8, B4GALNT3, B4GALT6, BAALC, BACH2, BAHCC1, BBOF1, BBS12, BCAS4, BCL2L15, BCL7A, BEGAIN, BEND4, BEND5, BEST3, BEX2, BEX3, BGN, BICD1, BIN1, BLK, BLNK, BMP3, BPI, C10orf105, C12orf56, C19orf33, C1QA, C1QB, C1QC, C1QTNF4, C1orf226, C2, C2CD2, C2orf81, C5AR2, C5orf58, C8G, C8orf88, CA12, CA8, CABLES1, CACNG6, CACNG8, CALB2, CALN1, CAMK4, CAPSL, CARMIL1, CATIP, CBLN3, CBR3, CBS, CBX2, CCDC152, CCDC170, CCDC191, CCDC81, CCL13, CCL17, CCL18, CCL2, CCL23, CCL24, CCL4, CCNA1, CCNI2, CCR1, CCR3, CD109, CD19, CD1E, CD200R1L, CD207, CD247, CD300LD, CD34, CD40LG, CD5, CD79A, CD80, CD8B, CDC42BPA, CDHR3, CDK14, CDK18, CDK5R1, CDK6, CDKN1C, CDO1, CDSN, CEACAM8, CEBPE, CELSR2, CEMIP, CEMP1, CFAP161, CFAP73, CFD, CHDH, CHMP4C, CHST1, CHST8, CISH, CLC, CLCA1, CLCF1, CLCN4, CLDN10, CLDN9, CLEC17A, CLEC3B, CLEC4C, CLEC4D, CLEC4F, CLGN, CLIC3, CLMB, CLU, CMTM5, CMTM8, CNKSR3, CNN3, COL15A1, COL17A1, COL24A1, COL26A1, COL5A1, COL6A1, COL6A2, COL8A2, COLEC12, CORO2A, CORO2B, CORO6, CPNE5, CPNE7, CPXM1, CR1, CRACD, CRADD, CREB3L1, CRHBP, CRIP3, CRISPLD2, CRYBG2, CRYM, CSRP2, CTAGE4, CTHRC1, CTSL, CTSV, CTTN, CXCR1, CXCR3, CXXC5, CYGB, CYP11A1, CYP27A1, CYP27B1, CYP2U1, CYP4F22, CYP7B1, CYSLTR2, CYTL1, DACT1, DCHS1, DCLK2, DCUN1D3, DENND5B, DES, DGAT2, DHRS3, DIPK1B, DLL1, DMTN, DNAAF1, DNAJC12, DNAJC6, DNM3, DNMT3B, DNTT, DOCK1, DOK4, DPYSL3, DRD2, DSC2, DSG2, DTX1, DTX4, DUOX2, DYRK3, E2F5, EBF1, ECSCR, EDARADD, EEF1A2, EFNB2, EHD2, EHD3, EHF, EIF4E3, ELAVL4, ELL3, ELN, EMID1, ENAH, ENAM, ENHO, EPAS1, EPB41L4A, EPDR1, EPHB4, EPS8, EPS8L2, EPX, ERBB2, ERG, ESAM, ESR2, ESYT3, ETV7, EYS, F12, F2R, F5, FABP3, FAM111B, FAM151B, FAM156B, FAM161A, FAM169A, FAM178B, FAM229B, FAM47E, FAM47E-STBD1, FAM81A, FAM9B, FBLN1, FBLN2, FBP1, FBXL13, FBXO2, FCGR2B, FCMR, FCN3, FCRL2, FCRL5, FCRLA, FCRLB, FFAR1, FFAR3, FGD5, FGFR2, FHL1, FICD, FLT3, FNDC5, FOLR2, FOXJ1, FPR2, FREM1, FRY, FSTL1, FXYD1, GALNT8, GAS2, GATM, GBP4, GCNT4, GDPD4, GDPD5, GFRA2, GFRA3, GGT5, GH1, GLDC, GLI2, GLYATL2, GNA14, GNAO1, GNAZ, GNG11, GNG7, GNLY, GNMT, GOLGA8O, GOLGA8Q, GOLGA8T, GP9, GPC2, GPM6B, GPR18, GPR27, GPR32, GPR34, GPR85, GPRC5C, GPRIN1, GPSM1, GRAMD1C, GSTT2B, GTF2IRD1, GUCY1A1, GUCY1B1, GYPB, GZMA, GZMK, H2AC12, H3C12, H4C1, HAPLN3, HBA2, HBD, HCAR1, HCAR3, HECTD2, HEMGN, HESX1, HIC1, HIVEP2, HK3, HLF, HMGA2, HMHB1, HOPX, HORMAD2, HOXA1, HOXA5, HOXB6, HPDL, HPN, HRH1, HRH4, HRK, HSD17B14, HSD3B7, HSPA6, HTR1F, HTRA3, IFIT1, IGFBP4, IGFL2, IGLL1, IGLL5, IGSF10, IGSF22, IKZF3, IL12RB2, IL13, IL17D, IL17RB, IL17RE, IL1A, IL23A, IL24, IL2RA, IL4, IL9R, IQCJ-SCHIP1, IRAK1BP1, IRF4, IRS1, ITGB5, ITK, JADE3, JAG2, JAM3, JPH1, KALRN, KATNAL2, KCNA3, KCNA5, KCNC3, KCNE1, KCNE3, KCNIP1, KCNIP2, KCNJ2, KCNK5, KCNMB4, KDELR3, KDR, KEL, KHDC1, KHDRBS3, KIF24, KIFC3, KIRREL3, KITLG, KLF1, KLHDC7B, KLHL14, KLHL23, KLK1, KLRC1, KLRC2, KLRC3, KLRC4-KLRK1, KLRD1, KLRF1, KLRF2, KMO, KNDC1, KREMEN2, KRT72, KRT73, KRT79, LAMA5, LAMB2, LAMC1, LAMP5, LARGE2, LBX2, LCN10, LCN6, LDHD, LEF1, LGALS12, LGR5, LIFR, LILRA4, LILRA6, LIMS2, LIN7A, LIPN, LMBRD2, LRP6, LRRC32, LRRC34, LSR, LTA, LTBP1, LTBP2, LTK, LUM, LY6G6F, LY9, LYPD6B, MACROD1, MACROD2, MAML2, MAP2, MAP9, MAPK15, MCF2L, ME3, MED12L, MEF2C, MEIS1, METAP1D, MFAP2, MFSD6L, MGAT3, MICAL2, MME, MMP11, MMP12, MMP15, MMP19, MMRN1, MN1, MPL, MPPED2, MRC1, MRC2, MROH7, MSC, MSLN, MT1F, MTSS2, MUC13, MYCN, MYEF2, MYL4, MYLK, MYO16, MYO18A, MYO1B, MYO5C, MYO6, MYRF, N4BP3, NANOS3, NAP1L3, NBL1, NCR1, NDFIP2, NDN, NDUFA7, NEGR1, NEU4, NEURL1B, NFATC4, NHSL2, NIBAN3, NKAIN2, NKD2, NLRP12, NLRP2, NMNAT3, NOG, NPPC, NPR3, NPTX2, NRARP, NRXN2, NSUN7, NTNG2, NTRK1, NUDT7, NUDT8, NUP62CL, NXPH3, OBSL1, ODAPH, OIT3, OLFM1, OLFM2, OLFM4, OLFML2B, OLIG1, OLIG2, OPLAH, OR2A7, OSBPL10, OSGIN1, OSM, OXER1, P2RX6, P2RY2, P4HA2, PACSIN1, PACSIN3, PALD1, PALM, PAWR, PAX5, PCBP3, PCDH9, PCDHGC3, PCGF2, PCYT1B, PDE9A, PDF, PDXP, PDZK1, PEAR1, PEG10, PERP, PF4, PFN2, PGA3, PGAP4, PGLYRP1, PHGDH, PHKA1, PHLDA1, PHLDB2, PI16, PIEZO2, PITPNM2, PKIA, PKLR, PKP2, PLAAT5, PLCB1, PLCB4, PLCD3, PLD6, PLEKHG1, PLEKHN1, PLOD2, PLPP3, PLVAP, PLXNA2, PM20D1, PNOC, PNPLA1, POLR3G, POU2AF1, PPARG, PPBP, PPM1J, PPM1N, PPP1R14A, PPP1R1B, PPP1R9A, PRELID3A, PRG2, PRG3, PRKCG, PROB1, PROC, PROK2, PROM1, PRORP, PROSER2, PROX2, PRR22, PRSS3, PRSS33, PRTFDC1, PTCRA, PTGDR2, PTGDS, PTK7, PTPN13, PTPN5, PTPRD, PTPRK, PTPRN2, PXDN, PYCR3, PYHIN1, RAB30, RAG1, RAG2, RAMP2, RAP1GAP, RAPGEF3, RARRES1, RASAL1, RASSF8, RBFOX2, RDM1, RETREG1, RGL3, RGS5, RGS9, RHAG, RHOBTB1, RHPN1, RIC3, RIMBP2, RIMS3, RIPOR3, RNASE1, RNASE2, RNF182, RNF212, RNFT2, ROBO1, ROPN1L, ROR1, RORC, RPL41, RTKN, RTKN2, RUBCNL, S100A1, S100A5, S100P, SALL4, SAMD14, SAMD5, SCGB3A1, SCHIP1, SCML1, SCML2, SCML4, SCN1B, SCN2A, SCN3A, SCUBE1, SELENBP1, SEMA3D, SEMA4F, SERP2, SERPINB2, SERPINE1, SERPINE2, SETBP1, SFRP2, SFTPD, SGCE, SGIP1, SH2D2A, SH3BP4, SHANK1, SHF, SHISA4, SHROOM1, SHROOM4, SIDT1, SIGLEC12, SIT1, SLAIN1, SLAMF1, SLC12A3, SLC12A8, SLC16A9, SLC18A1, SLC18B1, SLC22A10, SLC22A16, SLC22A31, SLC23A1, SLC28A3, SLC30A2, SLC35E4, SLC41A2, SLC4A3, SLC7A3, SLC7A8, SLCO4A1, SLCO4C1, SMAD1, SMARCA1, SMIM11, SMIM24, SMKR1, SMN2, SMO, SNTA1, SNX22, SOCS1, SORCS2, SOWAHC, SOX12, SOX13, SPAG17, SPARC, SPATA9, SPIB, SPINK2, SPINK4, SPMIP5, SPNS2, SPTA1, SPTSSB, SRXN1, ST6GALNAC1, ST8SIA1, STAC, STAR, STAT4, STEAP4, STK32B, STK33, STON1, STX1A, STX1B, SUCNR1, SYNPO, TAF4B, TANC1, TBC1D12, TBC1D16, TBC1D2, TBC1D9, TC2N, TCEAL9, TCL1A, TCL1B, TCN1, TEDC2, TERT, TEX15, TEX9, TFF3, TFPI, TFPI2, TGFA, TGFBR3, TGM1, TINAGL1, TLE2, TLR7, TLR9, TMED7-TICAM2, TMEM121, TMEM132A, TMEM150B, TMEM176A, TMEM176B, TMEM231, TMEM236, TMEM255B, TMEM40, TMEM45B, TMEM63C, TMEM74B, TMIGD2, TNFRSF12A, TNFRSF13B, TNFRSF13C, TNFRSF17, TNFSF11, TNFSF12-TNFSF13, TNFSF14, TNNT1, TOM1L1, TOX2, TPM2, TPSG1, TRH, TRIM6-TRIM34, TRPM6, TRPV3, TSPAN11, TSPAN13, TSPYL5, TTC22, TTC24, TUBB1, TUBB2B, TUFT1, UCHL1, UGT3A2, UMODL1, UNC5A, UPK3A, UPP1, URGCP-MRPS24, VANGL2, VAT1L, VAV2, VENTX, VEPH1, VPREB1, VPREB3, VSIG1, VSTM1, VWA7, WASF1, WDR49, WNT11, WSCD2, XCL1, ZAP70, ZBED3, ZC3H12C, ZDBF2, ZFTA, ZFYVE28, ZNF114, ZNF135, ZNF165, ZNF229, ZNF418, ZNF423, ZNF492, ZNF597, ZNF667, ZNF683, ZNF695, ZNF704, ZNF711, ZNF730, ZNF771, ZSCAN18

Column: JEM_20182163_TableS6.docx-0-Upstream_regulator
Caption: NFKB1, identical to those observed in melanoma patients (Fig. 3 C, Fig. S2 F, **Table S6**)  shows the IPA on upstream regulators for the myeloid genes expressed in CD33+ cells from hNSG-SGM3 mice  Click here for additional data file
Genes (5): NFKB1, RELA, SPI1, STAT1, STAT3

Column: JEM_20182163_TableS8.xlsx-JEM_20182163_DataS3-gene
Caption: cells from the liver/spleen of hNSG-SGM3 mice (Fig. 4 F; Fig. S3, A–C; and **Table S8**)  shows marker genes specific for each cluster in scRNA-seq of hCD33+ cells from hNSG-SGM3 mice  Click here for additional data file
Genes (2281): A1BG, ABCA6, ABHD12, ABI3, ACAA1, ACADM, ACADVL, ACAP1, ACAP2, ACAT2, ACER3, ACHE, ACO2, ACOT13, ACOT7, ACP5, ACSL4, ACTB, ACTG1, ACTN1, ACTR2, ACTR3, ACYP1, ADA, ADA2, ADAM10, ADAM15, ADAM17, ADAM19, ADAM8, ADAMTSL4, ADAR, ADD3, ADGRE5, ADI1, ADISSP, ADSL, AEBP1, AFDN, AGTRAP, AHCY, AHNAK, AHR, AIF1, AK2, AKAP12, AKAP13, AKIRIN1, AKIRIN2, AKR1A1, AKR1B1, AKR7A2, ALDH1A1, ALDH2, ALDOA, ALKBH7, ALOX5AP, ANAPC11, ANAPC15, ANAPC16, ANKRD10, ANKRD28, ANKRD33B, ANKRD44, ANP32A, ANP32B, ANP32E, ANPEP, ANXA1, ANXA2, ANXA3, ANXA5, ANXA6, AOAH, AOC1, AP1S2, AP2S1, AP3S1, APBB1IP, APEX1, APIP, APLP2, APOBEC3A, APOBEC3C, APOC1, APOL3, APP, AQP3, ARAP2, ARF1, ARF3, ARF5, ARF6, ARGLU1, ARHGAP15, ARHGAP45, ARHGAP9, ARHGEF1, ARID4B, ARID5B, ARL2BP, ARL4A, ARL4C, ARL5A, ARL6IP1, ARL6IP6, ARLN, ARMH1, ARPC1B, ARPC2, ARPC4, ARPC5, ARPC5L, ARPP19, ARRB2, ARRDC1, ARRDC2, ARRDC3, ASAH1, ASAP1, ASF1B, ASGR1, ASPM, ASRGL1, ATAD2, ATF3, ATF4, ATF5, ATF7IP2, ATG3, ATOX1, ATP10D, ATP1B1, ATP2A3, ATP2B1, ATP5F1A, ATP5F1B, ATP5F1E, ATP5IF1, ATP5MC2, ATP5MC3, ATP5MF, ATP5MG, ATP5MGL, ATP5MJ, ATP5PB, ATP5PF, ATP5PO, ATP6AP2, ATP6V0B, ATP6V0D1, ATP6V0E1, ATP6V1B2, AURKA, AURKB, AVPI1, B2M, B3GAT2, B3GNT5, B4GALT1, BACC1, BACE2, BACH1, BANF1, BASP1, BATF3, BAZ1B, BCL11A, BCL2A1, BCL2L11, BCL2L12, BCL2L14, BCL7A, BCL7B, BET1, BEX4, BHLHE40, BID, BIN1, BIN2, BIRC3, BIRC5, BLNK, BLOC1S1, BLOC1S2, BLOC1S6, BLVRA, BLVRB, BMAL2, BMP2K, BNIP2, BNIP3L, BOLA3, BPI, BRI3, BST1, BST2, BTF3, BTG1, BTG2, BTG3, BTK, BUB1, BUB3, BZW1, BZW2, C12orf57, C12orf75, C19orf33, C19orf38, C1QA, C1QB, C1QBP, C1QC, C1orf162, C1orf54, C1orf56, C3AR1, C3orf18, C4orf46, C5AR1, C6orf62, C9orf72, CACYBP, CADM1, CALHM6, CALM1, CALM2, CALM3, CALR, CAMK1, CAMK2D, CAMTA1, CANX, CAP1, CAPG, CAPN1, CAPN2, CAPNS1, CAPRIN1, CAPZA2, CAPZB, CARD19, CARHSP1, CASP1, CAT, CBFA2T3, CBFB, CBLB, CBX1, CBX3, CBX5, CBX6, CCDC112, CCDC12, CCDC167, CCDC28B, CCDC34, CCDC50, CCDC69, CCDC88A, CCL17, CCL19, CCL22, CCL23, CCL3, CCL3L3, CCL4, CCL4L2, CCL5, CCNA2, CCNB1, CCNB2, CCND1, CCND2, CCND3, CCNG1, CCNG2, CCNL1, CCR1, CCR3, CCR7, CCT2, CCT3, CCT4, CCT5, CCT6A, CCT7, CCT8, CD14, CD19, CD1A, CD1B, CD1C, CD1E, CD2, CD200R1, CD200R1L, CD22, CD24, CD247, CD274, CD300A, CD300E, CD300LF, CD302, CD33, CD36, CD37, CD38, CD3D, CD3E, CD3G, CD4, CD40, CD44, CD47, CD48, CD52, CD53, CD55, CD58, CD59, CD63, CD68, CD69, CD7, CD72, CD74, CD79A, CD79B, CD80, CD81, CD82, CD83, CD86, CD9, CD93, CDA, CDC20, CDC25B, CDC42EP3, CDC42SE1, CDC42SE2, CDCA3, CDCA4, CDCA5, CDCA7, CDCA7L, CDCA8, CDK1, CDK2AP2, CDK4, CDKN1A, CDKN2D, CDKN3, CDT1, CEBPB, CEBPD, CEBPG, CENPA, CENPE, CENPF, CENPH, CENPK, CENPM, CENPN, CENPU, CENPW, CEP350, CEP55, CEP57, CERS6, CFD, CFL1, CFLAR, CFP, CH25H, CHAF1A, CHCHD10, CHCHD2, CHCHD7, CHD2, CHD3, CHEK1, CHMP1B, CHMP4B, CHPT1, CHST11, CHST12, CHST2, CIAO2A, CIITA, CIMAP1B, CIRBP, CISD2, CISD3, CISH, CKAP2, CKAP4, CKS1B, CKS2, CLC, CLDND1, CLEC10A, CLEC11A, CLEC12A, CLEC2D, CLEC4A, CLEC4E, CLEC7A, CLEC9A, CLIC2, CLINT1, CLK1, CLMB, CLNS1A, CLSPN, CLTA, CLU, CMA1, CMC2, CMPK2, CMTM3, CMTM6, CMTM7, CMTM8, CNBP, CNDP2, CNIH1, CNN2, CNOT1, CNOT7, CNPY3, CNRIP1, COA1, COA4, COL14A1, COMMD1, COMMD4, COMMD8, COMT, COPS3, CORO1A, CORO1B, CORO1C, COTL1, COX17, COX19, COX20, COX4I1, COX5A, COX6C, COX7C, COX8A, COXFA4L3, CPA3, CPNE3, CPPED1, CPSF6, CPVL, CRADD, CREB5, CREBL2, CREBRF, CREG1, CREM, CRIP1, CRIP2, CSE1L, CSF1, CSF1R, CSF2, CSF2RA, CSF2RB, CSF3R, CSGALNACT2, CSK, CSRNP1, CSRP1, CST3, CST7, CSTA, CSTB, CTNNB1, CTNNBIP1, CTNNBL1, CTSA, CTSB, CTSC, CTSD, CTSG, CTSH, CTSS, CTSW, CTSZ, CUTA, CXCL16, CXCL2, CXCL3, CXCL8, CXCR4, CXXC5, CYB561A3, CYB5A, CYB5B, CYB5R3, CYBA, CYBB, CYC1, CYCS, CYFIP2, CYLD, CYP2S1, CYRIA, CYRIB, CYSTM1, CYTH4, CYTIP, DAB2, DAD1, DAPP1, DARS1, DAZAP1, DAZAP2, DBF4, DBI, DBN1, DBNL, DCAF6, DCK, DCPH1, DCTN2, DCTN3, DCTPP1, DCXR, DDIT3, DDIT4, DDT, DDX17, DDX39A, DDX5, DDX54, DECR1, DEGS1, DEK, DENND10, DENND1B, DENND5A, DENR, DEPDC1B, DGKZ, DHFR, DHRS7, DIAPH1, DLGAP4, DLGAP5, DMXL2, DNAJA1, DNAJB6, DNAJB9, DNAJC1, DNAJC19, DNAJC4, DNAJC9, DNASE1L3, DNMT1, DNPH1, DOCK10, DOCK8, DOK2, DONSON, DPYD, DPYSL2, DRAM2, DSE, DTYMK, DUSP1, DUSP10, DUSP2, DUSP4, DUSP6, DUT, DYNC2I2, DYNLL1, DYNLT2B, E2F1, EAF1, EAF2, EBI3, EBP, EDF1, EEF1A1, EEF1B2, EEF1D, EEF1G, EEF2, EFHD2, EHBP1L1, EHD1, EIF1, EIF1AY, EIF2S2, EIF2S3, EIF3D, EIF3E, EIF3F, EIF3G, EIF3H, EIF3K, EIF3L, EIF3M, EIF4A2, EIF4B, EIF4E2, EIF4EBP2, EIF4G2, EIF4H, EIF5A, EIF6, ELAVL1, ELF1, ELOVL5, ELP2, EMB, EMILIN2, EML4, EMP1, EMP3, ENG, ENO1, ENPP1, ENPP2, ENPP3, ENPP4, ENSA, ENTPD1, ENY2, EPC1, EPOP, EPSTI1, EREG, ERGIC1, ERH, ERICH1, ERP29, ESCO2, ESD, ESYT1, ETHE1, ETS1, ETS2, ETV3, ETV6, EVI2A, EVL, EWSR1, EXD3, EXOSC8, EZH2, EZR, F13A1, FABP5, FAM107B, FAM110A, FAM111A, FAM111B, FAM133B, FAM162A, FAM89B, FANCI, FAU, FBL, FBP1, FBXL5, FBXO27, FBXO6, FCAR, FCER1A, FCGR2A, FCGR2B, FCGRT, FCN1, FCRLA, FDFT1, FDPS, FEN1, FERMT3, FFAR3, FGD2, FGL2, FGR, FKBP1A, FKBP1B, FKBP2, FKBP5, FLNA, FLOT1, FLOT2, FLT3LG, FMNL1, FNBP1, FNDC3B, FOLR2, FOLR3, FOS, FOSB, FOXM1, FOXP1, FPR1, FPR3, FSCN1, FTH1, FTL, FUOM, FUS, FXYD5, FYB1, FYTTD1, G0S2, G3BP1, G6PD, GABARAP, GABARAPL1, GABARAPL2, GABPB1, GADD45A, GADD45B, GAPDH, GAPT, GAS6, GATA2, GATA3, GBP2, GCA, GCHFR, GCSAML, GDI2, GFRA2, GGCT, GGH, GGT5, GINS2, GLIPR1, GLIPR2, GLO1, GLRX, GLRX3, GLRX5, GLS, GLUL, GMFB, GMFG, GMNN, GMPR, GNAI2, GNAI3, GNAQ, GNAS, GNB1, GNB2, GNG11, GNG2, GNG5, GNG7, GPAA1, GPCPD1, GPR132, GPR137B, GPR157, GPR183, GPR34, GPR42, GPR65, GPS1, GPSM3, GPT, GPX1, GPX4, GRAMD1A, GRAP2, GRINA, GRK2, GRK3, GRK6, GRN, GRSF1, GSN, GSTK1, GSTO1, GSTP1, GTF2E2, GTF3A, GTSE1, GUSB, GYG1, GYPC, H1-0, H1-10, H1-2, H2AJ, H2AX, H2AZ1, H2AZ2, H3-3A, H3-3B, H4C3, HACD4, HADH, HAPLN3, HAPSTR1, HAT1, HAUS1, HAX1, HBEGF, HCAR3, HCK, HCLS1, HCST, HDAC1, HDAC2, HDC, HDGF, HELLS, HERPUD1, HES1, HES4, HIF1A, HIGD2A, HINT1, HINT2, HIRIP3, HK3, HLA-A, HLA-B, HLA-C, HLA-DMA, HLA-DMB, HLA-DOA, HLA-DOB, HLA-DPA1, HLA-DPB1, HLA-DQA1, HLA-DQA2, HLA-DQB1, HLA-DQB2, HLA-DRA, HLA-DRB1, HLA-DRB5, HLA-E, HLA-F, HMBS, HMGA1, HMGB1, HMGB2, HMGB3, HMGN1, HMGN2, HMGN3, HMMR, HMOX1, HMSD, HNMT, HNRNPA0, HNRNPA1, HNRNPA1L2, HNRNPA2B1, HNRNPA3, HNRNPAB, HNRNPC, HNRNPD, HNRNPDL, HNRNPF, HNRNPH1, HNRNPH3, HNRNPK, HNRNPM, HNRNPR, HNRNPU, HNRNPUL1, HOPX, HP, HP1BP3, HPGD, HPGDS, HPRT1, HSDL2, HSH2D, HSP90AA1, HSP90AB1, HSP90B1, HSPA1A, HSPA5, HSPA8, HSPA9, HSPB1, HSPD1, HSPE1, HTATSF1, ICAM1, ICAM2, ICAM3, ID1, ID2, ID3, IDH2, IDH3A, IDO1, IDS, IER2, IER3IP1, IER5, IFI16, IFI27, IFI27L2, IFI30, IFI44L, IFI6, IFITM1, IFITM2, IFITM3, IFNGR1, IFNGR2, IFRD1, IFT20, IFT25, IGFBP7, IGFL2, IGFLR1, IGLL1, IGLL5, IGSF6, IKZF1, IL10RA, IL13, IL13RA1, IL15, IL18, IL1B, IL1RN, IL27RA, IL2RA, IL2RG, IL32, IL33R, IL3RA, IL4, IL4I1, IL6ST, IL7R, ILF2, ILF3, IMPA2, IMPDH1, IMPDH2, INSIG1, INTS10, IPO7, IQGAP1, IRF1, IRF2, IRF2BP2, IRF4, IRF7, IRF8, ISCU, ISG20, ISOC2, ITGA2B, ITGA4, ITGAE, ITGAM, ITGAX, ITGB1, ITGB2, ITGB3BP, ITGB7, ITM2A, ITM2B, ITM2C, IVNS1ABP, JAK1, JAML, JCHAIN, JMJD1C, JOSD2, JPT1, JUN, JUNB, JUND, KARS1, KCNK6, KCTD12, KDM2B, KHDRBS1, KIAA0930, KIF11, KIF20B, KIF22, KIF2A, KIFC1, KIT, KLF10, KLF11, KLF2, KLF3, KLF4, KLF6, KLRB1, KLRC1, KLRG1, KPNA2, KPNB1, KRT1, KRT7, KYNU, LAD1, LAG3, LAGE3, LAIR1, LAMP2, LAMP3, LAMTOR2, LAMTOR5, LAP3, LAPTM4A, LAPTM5, LARS1, LASP1, LAT, LAT2, LBR, LCK, LCP1, LDHA, LDHB, LDLR, LDLRAD4, LEF1, LEPROTL1, LGALS1, LGALS2, LGALS3, LGALS3BP, LGALS9, LGMN, LHPP, LIF, LIG1, LILRA1, LILRA5, LILRB2, LILRB3, LILRB4, LIMA1, LIMCH1, LIMD2, LIPA, LITAF, LMAN2, LMNA, LMNB1, LMO4, LPAR6, LRP10, LRPAP1, LRR1, LRRC25, LRRC8D, LRRFIP1, LRRFIP2, LRRK1, LSM2, LSM3, LSM4, LSM5, LSM6, LSM7, LSM8, LSP1, LST1, LTA4H, LTB, LTC4S, LUC7L2, LUZP1, LY6E, LY75, LY86, LY96, LYAR, LYL1, LYN, LYPD3, LYRM4, LYSMD2, LYST, LYZ, MACROH2A1, MAD2L1, MAD2L2, MAF1, MAFB, MAFF, MALSU1, MALT1, MAML1, MAP1LC3A, MAP1LC3B, MAP2K1, MAP2K3, MAP3K1, MAP3K13, MAP3K8, MAP4K1, MAPK1, MAPRE1, MARCKS, MARCKSL1, MAX, MAZ, MBNL1, MBOAT7, MCEMP1, MCL1, MCM2, MCM3, MCM4, MCM5, MCM6, MCM7, MCUB, MDH1, MDH2, MDM4, MEA1, MED10, MED30, MEF2C, MESD, METTL9, MFSD1, MGAT1, MGLL, MGST1, MGST2, MGST3, MICAL1, MID1IP1, MIF, MIS18BP1, MITF, MKI67, MKNK1, MKNK2, MLF2, MLLT11, MLX, MMD, MMP9, MND1, MNDA, MOB1A, MOB3A, MOB3B, MORF4L1, MPC2, MPEG1, MPG, MPHOSPH6, MPHOSPH9, MRC1, MREG, MRPL11, MRPL12, MRPL16, MRPL18, MRPL27, MRPL34, MRPL37, MRPL51, MRPL52, MRPL54, MRPL57, MRPS11, MRPS18C, MRPS26, MRPS33, MRPS34, MRPS6, MS4A1, MS4A2, MS4A3, MS4A4A, MS4A6A, MS4A7, MSI2, MSN, MSRB1, MT-ATP6, MT-CO1, MT-CO2, MT-CO3, MT-CYB, MT-ND1, MT-ND2, MT-ND3, MT-ND4, MT-ND5, MT-ND6, MT2A, MTCH1, MTCH2, MTHFD1, MTHFD2, MTPN, MTX1, MVP, MX1, MXD1, MYADM, MYBL2, MYC, MYCL, MYH9, MYL12A, MYL12B, MYL6, MYL6B, MYO1F, MYO1G, MZB1, MZT1, MZT2A, MZT2B, N4BP2L1, NAA25, NAA38, NAAA, NABP2, NACA, NACA2, NAGA, NAGK, NAMPT, NAP1L1, NAPRT, NASP, NAV1, NBEAL1, NCAPG2, NCAPH, NCCRP1, NCF1, NCF2, NCF4, NCKAP1L, NCOR2, NCR3, NDC80, NDE1, NDFIP2, NDRG1, NDRG2, NDUFA2, NDUFA6, NDUFAB1, NDUFB1, NDUFB5, NDUFB9, NDUFC2, NDUFS4, NDUFS6, NDUFS8, NDUFV1, NECAP2, NECTIN2, NEIL1, NEK6, NENF, NET1, NFATC3, NFE2L2, NFKB1, NFKBIA, NFKBID, NFKBIZ, NGLY1, NHERF1, NHP2, NIBAN3, NICOL1, NINJ1, NIT2, NKG7, NLRP3, NME1, NME4, NMI, NMRK1, NONO, NOP10, NOP53, NOP56, NOP58, NOSIP, NPC2, NPM1, NPM3, NR1H2, NR4A1, NR4A2, NR4A3, NREP, NRGN, NRP2, NSA2, NSFL1C, NSMCE1, NT5C, NTRK1, NUB1, NUCB2, NUCKS1, NUCLEOLIN, NUDC, NUDT1, NUDT21, NUDT5, NUF2, NUFIP2, NUP210, NUP214, NUP37, NUSAP1, OAZ1, OAZ2, OCIAD2, ODC1, OGA, OGFRL1, OIP5, OLA1, OPN3, ORAI1, ORAI2, ORC6, ORMDL3, OSCAR, OSER1, OSM, OST4, OSTC, OSTF1, OTUD1, OTUD5, OTULINL, OXA1L, P2RX5, P2RY6, PA2G4, PABPC1, PABPC4, PADI4, PAFAH1B3, PAG1, PAICS, PAIP2, PAK1, PAK2, PAN3, PARK7, PARM1, PARP1, PARVG, PAXX, PBXIP1, PCBD1, PCBP1, PCBP2, PCDH9, PCIF1, PCLAF, PCNA, PCNP, PDCD4, PDCD5, PDCL3, PDE4B, PDE4DIP, PDIA3, PDIA6, PDLIM1, PDLIM2, PDLIM5, PDLIM7, PDXK, PEA15, PEBP1, PECAM1, PEDS1, PELI1, PEPD, PFDN2, PFDN4, PFDN5, PFKL, PFN1, PGAM1, PGD, PGK1, PGLS, PGP, PHACTR1, PHB2, PHF11, PHF19, PHF20, PHGDH, PHLDA1, PHTF2, PICALM, PIH1D1, PIK3AP1, PILRA, PIM1, PIM2, PIM3, PIN1, PIN4, PIP4K2A, PKIB, PKM, PKMYT1, PLA2G7, PLAAT3, PLAC8, PLAU, PLAUR, PLBD1, PLCD1, PLD4, PLEC, PLEK, PLEKHA2, PLEKHB2, PLEKHF2, PLEKHJ1, PLEKHO1, PLIN2, PLK1, PLK3, PLP2, PLSCR1, PLXDC2, PLXNB2, PLXND1, PMAIP1, PMP22, PMPCB, PMVK, PNISR, PNMA1, PNPLA6, PNRC1, PNRC2, POC1A, POGLUT1, POLD1, POLD2, POLE3, POLR1D, POLR2K, POLR3K, POMP, POU2AF1, PPA1, PPA2, PPDPF, PPIA, PPIB, PPIF, PPM1G, PPM1K, PPM1M, PPM1N, PPP1CA, PPP1CB, PPP1CC, PPP1R11, PPP1R14A, PPP1R15A, PPP1R16A, PPP1R16B, PPP1R18, PPP1R2, PPP2CA, PPP2R5C, PPP4R3B, PPT1, PRC1, PRCP, PRDM1, PRDX1, PRDX2, PRDX3, PRDX5, PRDX6, PRELID1, PREX1, PRKCB, PRKDC, PRKX, PRNP, PRPF38B, PRPS2, PRR7, PRRC2C, PRSS3, PRSS57, PSAP, PSENEN, PSIP1, PSMA2, PSMA3, PSMA4, PSMA6, PSMA7, PSMB3, PSMB8, PSMB9, PSMC3, PSMC3IP, PSME1, PSME2, PSMG1, PSTPIP1, PSTPIP2, PTAFR, PTBP1, PTBP3, PTGER3, PTGER4, PTGES2, PTGES3, PTGIR, PTMA, PTMS, PTP4A1, PTP4A2, PTP4A3, PTPN1, PTPN12, PTPN2, PTPN4, PTPN7, PTPRC, PTPRE, PTRHD1, PTTG1, PXK, PXMP2, PYCARD, QKI, QPCT, QRSL1, QSOX1, R3HDM4, RAB10, RAB11A, RAB11FIP1, RAB1A, RAB20, RAB27A, RAB29, RAB31, RAB32, RAB37, RAB5B, RAB5IF, RAB6A, RAB7A, RAB7B, RAB8B, RAB9A, RABGAP1L, RABIF, RABL6, RAC1, RAC2, RACGAP1, RACK1, RAD21, RAD23B, RAD51AP1, RALGPS2, RALY, RAN, RANBP1, RANGAP1, RAP1A, RAP1B, RAP2A, RAP2B, RAPGEF1, RARA, RASAL3, RASGEF1B, RASGRP2, RASSF1, RASSF2, RASSF4, RASSF5, RB1, RBBP4, RBBP6, RBBP7, RBM17, RBM23, RBM3, RBM38, RBM47, RBM8A, RBMS1, RBMX, RBP7, RBPJ, RBX1, RCC1, RCSD1, REEP5, REL, RELB, RELT, REPIN1, RETN, RFC3, RFC4, RFC5, RFTN1, RFX2, RGCC, RGS1, RGS10, RGS13, RGS19, RGS2, RHBDD2, RHEB, RHEX, RHOA, RHOB, RHOC, RHOF, RHOG, RHOH, RILPL2, RIOK3, RIPK2, RIPOR2, RIT1, RMI2, RNASE2, RNASE6, RNASEH2A, RNASEH2B, RNASEH2C, RNF114, RNF126, RNF13, RNF130, RNF138, RNF149, RNF167, RNF213, RNF7, RNH1, RNMT, RNPS1, ROGDI, RPA1, RPA2, RPA3, RPL10, RPL10A, RPL11, RPL12, RPL13, RPL13A, RPL14, RPL15, RPL17, RPL18, RPL18A, RPL19, RPL21, RPL22, RPL22L1, RPL23, RPL23A, RPL24, RPL26, RPL27, RPL27A, RPL28, RPL29, RPL3, RPL30, RPL31, RPL32, RPL34, RPL35, RPL35A, RPL36, RPL36A, RPL37, RPL37A, RPL38, RPL39, RPL39L, RPL4, RPL41, RPL5, RPL6, RPL7, RPL7A, RPL8, RPL9, RPLP0, RPLP1, RPLP2, RPS10, RPS11, RPS12, RPS13, RPS14, RPS15, RPS15A, RPS16, RPS17, RPS18, RPS19, RPS2, RPS20, RPS21, RPS23, RPS24, RPS25, RPS26, RPS27, RPS27A, RPS27L, RPS28, RPS29, RPS3, RPS3A, RPS4X, RPS4Y1, RPS5, RPS6, RPS7, RPS8, RPS9, RPSA, RRAS, RRM1, RRM2, RRP7A, RSL1D1, RSL24D1, RSRC1, RSRC2, RSRP1, RTN1, RTN3, RTN4, RTRAF, RUBCNL, RUFY3, RUNX1, RUNX3, RUVBL2, RXRA, S100A10, S100A11, S100A12, S100A4, S100A6, S100A8, S100A9, S100B, S100P, SAC3D1, SAE1, SAMHD1, SAMSN1, SAR1A, SAT1, SAT2, SCCPDH, SCGB3A1, SCIMP, SCN7A, SCNM1, SCO2, SCOC, SCPEP1, SDC4, SDF2L1, SDHA, SEC11A, SEC61B, SEC62, SELENOK, SELL, SELPLG, SEMA4A, SERBP1, SERPINA1, SERPINB1, SERPINB6, SERPINB9, SERPINF1, SERPINF2, SERTAD2, SESN3, SET, SF1, SF3A2, SF3A3, SFPQ, SFXN1, SGK1, SGO1, SGPP1, SH2B3, SH3BGRL, SH3BGRL3, SH3BP2, SH3KBP1, SHCBP1, SHISA5, SHMT1, SHMT2, SHTN1, SIAH2, SIGIRR, SIGLEC1, SINHCAF, SIRPA, SIT1, SIVA1, SKA2, SKAP1, SKAP2, SLAMF1, SLAMF8, SLBP, SLC11A1, SLC12A9, SLC15A3, SLC15A4, SLC16A3, SLC18A2, SLC20A1, SLC25A3, SLC25A39, SLC25A5, SLC25A6, SLC2A3, SLC2A6, SLC31A2, SLC38A2, SLC3A2, SLC40A1, SLC43A2, SLC43A3, SLC44A1, SLC44A2, SLC45A3, SLC46A3, SLC6A6, SLC7A7, SLC7A8, SLC8A1, SLCO3A1, SLIRP, SMARCA4, SMARCA5, SMARCB1, SMC1A, SMC2, SMC3, SMC4, SMCHD1, SMCO4, SMIM14, SMIM26, SMS, SNN, SNRNP25, SNRNP40, SNRNP70, SNRPA, SNRPA1, SNRPB, SNRPB2, SNRPD1, SNRPD2, SNRPD3, SNRPE, SNRPF, SNRPG, SNRPN, SNX10, SNX11, SNX2, SNX20, SNX22, SNX3, SNX8, SOCS1, SOCS2, SOCS3, SOD2, SON, SOX4, SP110, SPC24, SPC25, SPCS2, SPDL1, SPG21, SPI1, SPIB, SPN, SPOCK2, SPPL2A, SPRED2, SQOR, SREK1, SRGN, SRI, SRM, SRP19, SRP9, SRRT, SRSF1, SRSF10, SRSF2, SRSF3, SRSF5, SRSF6, SRSF7, SSB, SSBP2, SSBP4, SSR3, SSR4, SSRP1, ST3GAL4, ST3GAL5, ST8SIA1, STAC, STARD7, STAT4, STAT5A, STEAP4, STING1, STK17B, STK4, STMN1, STMP1, STOML2, STRBP, STX11, STX12, STX3, STXBP2, SUB1, SUCLG1, SUCNR1, SULF2, SULT1A1, SUMO2, SUMO3, SUN2, SUPT16H, SUSD3, SUZ12, SVIP, SVOPL, SYF2, SYK, SYNCRIP, SYNGR2, SYNPO, SYPL1, SYTL1, SYTL3, SYVN1, TACC3, TADA3, TAF1D, TAF7, TAGAP, TAGLN2, TALDO1, TANK, TAP1, TAP2, TBC1D10C, TBC1D4, TBC1D9, TBCA, TBXAS1, TCERG1, TCF19, TCF3, TCF4, TCF7, TCIRG1, TCL1A, TCN1, TCOF1, TCP1, TECR, TENT5C, TESC, TESPA1, TEX30, TFDP1, TFG, TFRC, TGFB1, TGFBI, TGFBR1, THBS1, THEMIS2, THOC7, TIFA, TIFAB, TIGAR, TIMELESS, TIMM10, TIMM13, TIMM8B, TIMP1, TIMP2, TINF2, TIPE2, TK1, TKT, TLE4, TLE5, TMBIM1, TMED2, TMED3, TMEM106C, TMEM109, TMEM123, TMEM14A, TMEM14C, TMEM154, TMEM167A, TMEM176A, TMEM176B, TMEM243, TMEM258, TMEM273, TMEM97, TMIGD2, TMPO, TMSB10, TMSB4X, TMX1, TNFAIP2, TNFAIP3, TNFAIP8, TNFRSF11A, TNFRSF13C, TNFRSF14, TNFRSF18, TNFRSF1A, TNFRSF1B, TNFRSF25, TNFRSF4, TNFRSF9, TNFSF10, TNFSF13B, TNIP1, TNNT1, TNRC6B, TOB1, TOMM34, TOMM40, TOMM5, TOMM7, TOP1, TOP2A, TOP2B, TOR3A, TP53, TPD52, TPGS2, TPI1, TPM3, TPMT, TPP1, TPRKB, TPSAB1, TPSB2, TPSD1, TPST2, TPT1, TPX2, TRA2A, TRA2B, TRABD, TRADD, TRAF1, TRAF3IP3, TRAF4, TRAFD1, TRAM1, TRAPPC1, TRAPPC2L, TRAPPC6A, TREM1, TREML1, TRIB1, TRIM22, TRIM28, TRIP10, TRIR, TRMT112, TROAP, TRPV2, TSC22D1, TSC22D3, TSPAN13, TSPAN15, TSPAN33, TSPO, TSPYL1, TSTD1, TTC39C, TTC7A, TTYH3, TUBA1A, TUBA1B, TUBA1C, TUBA4A, TUBB, TUBB2A, TUBB2B, TUBB4B, TUBB6, TUBG1, TUFM, TVP23A, TWF2, TXN, TXN2, TXNIP, TXNL1, TYMP, TYMS, TYROBP, U2AF1, UBA2, UBA52, UBALD2, UBB, UBC, UBD, UBE2A, UBE2C, UBE2D1, UBE2D2, UBE2E2, UBE2E3, UBE2I, UBE2J1, UBE2L3, UBE2N, UBE2R2, UBE2S, UBE2T, UBE2W, UBL3, UBL5, UBL7, UBTF, UBXN1, UCP2, UFC1, UGCG, UHRF1, UNC119, UPP1, UQCC2, UQCR10, UQCRB, UQCRH, UQCRQ, USP1, USP12, USP15, USP3, UTS2, UXT, VAC14, VAMP2, VAMP3, VAMP5, VAMP8, VASP, VBP1, VCAN, VCP, VDAC1, VDAC2, VDAC3, VIM, VKORC1, VOPP1, VPREB1, VPREB3, VPS29, VPS35, VRK1, VRK2, VSIR, VSTM1, VTN, VWA5A, WAC, WARS1, WBP11, WDFY4, WDR1, WDR33, WDR76, WIPF1, XCL1, XCL2, XCR1, XRCC5, XRCC6, YBX1, YBX3, YEATS4, YPEL5, YWHAB, YWHAE, YWHAH, YWHAQ, YWHAZ, ZBTB10, ZBTB43, ZBTB7A, ZC3H12A, ZC3H7B, ZCCHC10, ZCCHC7, ZDHHC12, ZEB2, ZFAND5, ZFP36, ZFP36L1, ZFP36L2, ZNF331, ZNF385A, ZNF467, ZNF580, ZNF581, ZNF706, ZNF90, ZWINT, ZYX
